Paper: PMC8747512
Gene lists read by software from the paper's tables and supplementary files (Rummagene). Names were converted to human gene symbols, whatever the organism studied; row order is not kept.

Column: elife-70763-supp24.xlsx-Human_RNASeq_PC1_CH-UM-Gene
Caption: the most to principal components 1 and 2 (a subset of those given in **Supplementary file 24**)  Genes contributing to PC1 and PC2
Genes (31): ABCA13 ARG1 ARG2 CA1 CCL2 CD177 COXFA4L3 CPA3 CTSG CYSTM1 FLT1 G0S2 HSPB1 HSPH1 IL10 IL1R2 ISG15 LCN2 LTF MARCO MMP8 OLFM4 P4HA2 PCYT1B RAB13 RETN SERPINH1 SLC5A3 SPINT1 SPP1 VCAM1

Column: elife-70763-supp24.xlsx-Human_RNASeq_PC2_CH-UM-Gene
Caption: the most to principal components 1 and 2 (a subset of those given in **Supplementary file 24**)  Genes contributing to PC1 and PC2
Genes (34): ABCA13 ARG1 ARG2 ATP9A CA1 CCL2 CD177 CPA3 CTSG CYSTM1 EMP1 FLT1 G0S2 HDC HSPA4L HSPB1 HSPH1 IL1R2 LCN2 MARCO MMP8 MMRN1 OLFM4 PDZK1IP1 RAB13 RETN RSAD2 SERPINH1 SLC39A8 SLC7A11 SLPI SPP1 UPB1 VCAM1

Column: elife-70763-supp24.xlsx-Human_RNASeq_PC1_CM-UM-Gene
Caption: the most to principal components 1 and 2 (a subset of those given in **Supplementary file 24**)  Genes contributing to PC1 and PC2
Genes (14): ABCA13 CAV2 CHIT1 CTSE CTSG ITGA9 LCN2 LTF MAOA MS4A2 OLFM4 SDC1 SLC7A11 VCAM1

Column: elife-70763-supp24.xlsx-Human_RNASeq_PC2_CM-UM-Gene
Caption: the most to principal components 1 and 2 (a subset of those given in **Supplementary file 24**)  Genes contributing to PC1 and PC2
Genes (22): ABCA13 CAV2 CD177 CHI3L1 CHIT1 CTSG HDC IL1R2 ITGA9 ITGAD LCN2 LTF MAOA MMP8 MMP9 MS4A2 OLFM4 PHGDH PID1 RETN SDC1 VCAM1

Column: elife-70763-supp24.xlsx-Human_RNASeq_PC1_HL-UM-Gene
Caption: the most to principal components 1 and 2 (a subset of those given in **Supplementary file 24**)  Genes contributing to PC1 and PC2
Genes (32): ABCA13 ANXA3 ARG1 ART4 CA1 CCL2 CCR3 CD177 CHIT1 COXFA4L3 CTSG DHCR7 G0S2 HDC HP IL1R2 ITGA9 LCN2 LTF MAOA MMP8 MMP9 OLFM4 PLSCR4 RAB13 RETN RHCE SERPINH1 SPINT1 SPP1 TLCD4 TMCC2

Column: elife-70763-supp24.xlsx-Human_RNASeq_PC2_HL-UM-Gene
Caption: the most to principal components 1 and 2 (a subset of those given in **Supplementary file 24**)  Genes contributing to PC1 and PC2
Genes (34): ABCA13 ARG1 ASPRV1 CA1 CCL2 CCR3 CD177 CHIT1 COXFA4L3 CTSG CYSTM1 G0S2 HDC HP HSD11B1 IL10 IL1R2 LCN2 LTF MAOA MCEMP1 MMP8 MMP9 OLFM4 PLA2G7 RAB13 RETN S100A8 SERPINH1 SPINT1 SPP1 THBS1 TLCD4 VCAM1

Column: elife-70763-supp24.xlsx-Boldt_et_al_PC1_UM-Healthy-Gene
Caption: the most to principal components 1 and 2 (a subset of those given in **Supplementary file 24**)  Genes contributing to PC1 and PC2
Genes (25): BCL2L1 BPGM C14orf132 CA1 CD3G DMTN EGR1 EPB42 FOS FOXN2 FZD4 G0S2 HK1 HMBS HTRA1 MAP3K1 MPHOSPH10 MST1R PBX3 PRTN3 RAD54B TMCC2 TNFRSF12A TUBB2A VNN1

Column: elife-70763-supp24.xlsx-Boldt_et_al_PC2_UM-Healthy-Gene
Caption: the most to principal components 1 and 2 (a subset of those given in **Supplementary file 24**)  Genes contributing to PC1 and PC2
Genes (46): ANK1 BPGM C14orf132 C3AR1 CA1 CA2 CCNB1 CCR3 CD3G CRIP1 CXCL10 DMTN DRC4 EGR1 EPB42 FECH FOS FOXN2 FZD4 G0S2 GPX1 GYPB HK1 HMBS HTRA1 LTF MAP3K1 MARCHF3 MPHOSPH10 MPP1 MST1R PPP1R15A PRTN3 RAD54B RAPGEF6 RHD RIOK3 SLC25A37 SLC29A3 SNCA TIMP2 TK1 TMCC2 TNFRSF1A TUBB2A VNN1

Column: elife-70763-supp24.xlsx-Boldt_et_al_PC1_CM-UM-Gene
Caption: the most to principal components 1 and 2 (a subset of those given in **Supplementary file 24**)  Genes contributing to PC1 and PC2
Genes (32): BIRC2 BNIP3L CD177 CTSG CXCL10 FECH FOS GP9 IFI44 IFIT2 IL1R2 IRF7 ISG15 LAG3 LCN2 LTF MKRN1 MMP8 MMP9 MYL9 NOD2 OLFM4 PGLYRP1 PRTN3 PTGIR RNF11 RSAD2 RTP4 SNCA TMEM158 TMOD1 TUBB2A

Column: elife-70763-supp24.xlsx-Boldt_et_al_PC2_CM-UM-Gene
Caption: the most to principal components 1 and 2 (a subset of those given in **Supplementary file 24**)  Genes contributing to PC1 and PC2
Genes (31): BLVRB BNIP3L CLEC4A COA7 CREG1 CTSG CXCL10 FOS GP9 GPR65 IFI44 IFIT2 IL1R2 ISG15 KAT2B LAG3 LCN2 LTF MKRN1 MMP8 MMP9 MYL9 NOD2 OLFM4 P2RY14 PRTN3 RIGI RSAD2 SNCA TMEM158 TMOD1

Column: elife-70763-supp24.xlsx-Boldt_et_al_PC1_SA-UM-Gene
Caption: the most to principal components 1 and 2 (a subset of those given in **Supplementary file 24**)  Genes contributing to PC1 and PC2
Genes (27): ARFIP2 ARG1 BST2 C3AR1 CA2 CD177 CDON CTSG EGR1 FOS G0S2 IFI35 IFI44 IL1R2 IRF7 ISG15 LGMN LTF MMP9 MST1R NDUFC1 OLFM4 PAQR4 REV3L SLC29A3 SLC4A1 TNFRSF12A

Column: elife-70763-supp24.xlsx-Boldt_et_al_PC2_SA-UM-Gene
Caption: the most to principal components 1 and 2 (a subset of those given in **Supplementary file 24**)  Genes contributing to PC1 and PC2
Genes (23): ARG1 CA2 CD177 CTIF EGR1 FOS FOXN2 G0S2 IDO1 IFI44 IL1R2 ISG15 LTF MGAM MMP9 NDUFC1 OLFM4 P2RY14 PRDM1 SLC29A3 TMCC2 TUBB2A UBE2O

Column: elife-70763-supp24.xlsx-Idaghdour_et_al_PC1_UM-Healthy-Gene
Caption: the most to principal components 1 and 2 (a subset of those given in **Supplementary file 24**)  Genes contributing to PC1 and PC2
Genes (28): ANKRD22 ARG1 BCL3 BUB1 C1QA C1QB C1QC CCRL2 CDCA5 CEP55 DDIT4 FCER1A HSPB1 IGF2BP3 IL18R1 ITGAD LAG3 MBNL3 MELK MMP9 PDCD1 PRC1 RETN SERPING1 STRADB TSPAN5 UHRF1 VNN1

Column: elife-70763-supp24.xlsx-Idaghdour_et_al_PC2_UM-Healthy-Gene
Caption: the most to principal components 1 and 2 (a subset of those given in **Supplementary file 24**)  Genes contributing to PC1 and PC2
Genes (23): ANKRD22 ARG1 BCAT1 BUB1 C1QB CDCA5 CEP55 FCER1A GBP5 HEMGN HSPB1 IDO1 IGF2BP3 LAG3 MELK MMP9 PDCD1 PRC1 SERPING1 SLC39A8 STRADB TSPAN5 VNN1

Column: elife-70763-supp24.xlsx-CHMI_PC1-Gene
Caption: the most to principal components 1 and 2 (a subset of those given in **Supplementary file 24**)  Genes contributing to PC1 and PC2
Genes (18): ANKRD22 CD274 CXCL10 CXCL9 FCGR1A GBP5 GCH1 IDO1 IFI44 OAS2 P2RY14 PSTPIP2 RSAD2 SAMD9L SERPING1 SLAMF8 TIFA WARS1

Column: elife-70763-supp24.xlsx-CHMI_PC2-Gene
Caption: the most to principal components 1 and 2 (a subset of those given in **Supplementary file 24**)  Genes contributing to PC1 and PC2
Genes (21): ANKRD22 ANXA3 CXCL10 CXCL9 DDX60 FCGR1A GBP5 GCH1 IDO1 IFI44 IFIT2 OAS2 OAS3 PARP14 PSTPIP2 RSAD2 RTP4 SAMD9L SERPING1 SLAMF8 TIFA

Column: elife-70763-supp23.xlsx-RNASeq_PCA_CH-UM-Gene; elife-70763-supp25.xlsx-RNASeq_CH-UM-Gene
Caption: biggest effect on the comparative transcriptomic analysis between species. These values are presented in **Supplementary file 23**  PCA input standardized logFC values
Genes (99): ABCA13 ABCG1 ARG1 ARG2 ASPRV1 ATP9A BAG3 BEND4 CA1 CA2 CACYBP CCL2 CCR3 CCRL2 CD177 CD300LD CD83 CHORDC1 CKS2 CLEC5A CLEC7A CMPK2 COXFA4L3 CPA3 CTSE CTSG CXCL10 CYSTM1 DNAJA4 DNAJB1 DNAJB4 EMP1 F2RL1 FABP5 FCER1A FGL2 FKBP4 FLT1 FRY G0S2 GRAMD1B HDC HGF HINT1 HMOX1 HP HSD11B1 HSP90AA1 HSPA4L HSPB1 HSPH1 IFIT2 IL10 IL1R2 ISG15 ITGA7 JUN LAPTM4B LCN2 LMNA LPL LTF MARCO MCEMP1 MMP8 MMP9 MMRN1 MS4A2 OLFM4 P4HA1 P4HA2 PCYT1B PDZK1IP1 PFDN4 PID1 PLIN2 PPARG RAB13 RAB6B RBM43 RETN RGS1 RHOB RPL39 RSAD2 S100A8 SDC4 SERPINH1 SLC39A8 SLC5A3 SLC7A11 SLPI SPINT1 SPP1 TGFBI TNIP3 UPB1 UQCRHL VCAM1

Column: elife-70763-supp23.xlsx-RNASeq_PCA_CM-UM-Gene; elife-70763-supp25.xlsx-RNASeq_CM-UM-Gene
Caption: biggest effect on the comparative transcriptomic analysis between species. These values are presented in **Supplementary file 23**  PCA input standardized logFC values
Genes (30): ABCA13 CAV2 CD177 CHI3L1 CHIT1 CTSE CTSG FCER1A GRAMD1B HDC IL1R2 ITGA9 ITGAD LCN2 LTF MAOA MMP8 MMP9 MS4A2 OLFM4 PHGDH PID1 RETN RGS1 SDC1 SLC14A1 SLC7A11 SLPI UPB1 VCAM1

Column: elife-70763-supp23.xlsx-RNASeq_PCA_HL-UM-Gene; elife-70763-supp25.xlsx-RNASeq_HL-UM-Gene
Caption: biggest effect on the comparative transcriptomic analysis between species. These values are presented in **Supplementary file 23**  PCA input standardized logFC values
Genes (60): ABCA13 ANXA3 AQP1 ARG1 ARL4A ART4 ASPRV1 CA1 CA2 CCL2 CCR3 CD177 CHIT1 CKS2 COXFA4L3 CTSG CYSTM1 DHCR7 EMP1 G0S2 GADD45A HDC HP HSD11B1 HSPA4L HSPH1 IL10 IL1R2 ITGA9 ITGAD LAMB3 LCN2 LTF MAOA MCEMP1 MDGA1 MMP8 MMP9 OLFM4 PLA2G7 PLSCR4 RAB13 RAB6B RETN RHAG RHCE S100A8 SDC4 SERPINB10 SERPINH1 SLPI SPINT1 SPP1 SPTA1 THBS1 TLCD4 TMCC2 TNIP3 UGCG VCAM1

Column: elife-70763-supp23.xlsx-Boldt_et_al_UM-Healthy-Gene
Caption: biggest effect on the comparative transcriptomic analysis between species. These values are presented in **Supplementary file 23**  PCA input standardized logFC values
Genes (159): ABLIM1 ACP6 AKAP12 ANK1 AP1G1 ARL4A ASB13 BBX BCL2L1 BLTP2 BNIP3L BPGM BRD9 BSG C11orf68 C14orf132 C3AR1 C9orf78 CA1 CA2 CCNB1 CCNT1 CCR3 CD177 CD180 CD3G CD9 CEP72 CERT1 CKS2 CLASRP CNPPD1 COX7B CRIP1 CTNNB1 CXCL10 DDX21 DIP2A DMTN DRC4 EGR1 EMILIN2 ENO3 EPB42 EXD2 EXOC5 FANCG FCHO1 FECH FNBP4 FOS FOXN2 FOXO3 FOXO4 FRMD8 FZD4 G0S2 GCLC GGTLC2 GPX1 GYPB H1-2 HGSNAT HK1 HMBS HMGB2 HTRA1 KLF1 LGALS13 LIMD2 LTF MAP3K1 MAP3K14 MAPK3 MAPK6 MFSD11 MINPP1 MMD MMP9 MON1B MPHOSPH10 MPP1 MRPL42 MRPL48 MS4A1 MST1R MZB1 NAGK NCF2 NDUFC1 NR1D2 NUCB1 OAT OPTN PBX3 PDP1 PID1 PIK3C2B PIM2 PINK1 PIP4K2A PKMYT1 PPP1R15A PPP2R5E PPP4C PRTN3 PTPN4 PTTG1 QSOX1 RAB11FIP1 RAD54B RAPGEF6 RBBP5 RBL2 RBM41 REXO2 RHD RIGI RIOK3 RNASE6 RNF10 RNF13 S100A11 S1PR1 SEC62 SF3B1 SLC1A5 SLC25A37 SLC29A3 SLC7A5 SNCA SPIN1 STAT3 TERF2IP TIMP2 TK1 TLR2 TMCC2 TMEM168 TMEM230 TNFRSF12A TNFRSF1A TNS1 TSPAN14 TSPO2 TUBB2A TXNIP UBE2H UBTD1 UNC119 USF2 VAT1 VNN1 WBP2 WDR45 ZBTB38 ZC3HAV1 ZFP36 ZWINT

Column: elife-70763-supp23.xlsx-Boldt_et_al_CM-UM-Gene; elife-70763-supp25.xlsx-Boldt_et_al_UM-CM-Gene
Caption: biggest effect on the comparative transcriptomic analysis between species. These values are presented in **Supplementary file 23**  PCA input standardized logFC values
Genes (68): ARL4A ATOX1 BCL2L13 BIRC2 BLVRB BNIP3L CD177 CLEC4A COA7 COPS3 CREG1 CTSG CXCL10 DDX56 FAM8A1 FECH FOS GP9 GPR65 HJURP IFI44 IFIT2 IGBP1 IL1R2 IRF7 ISG15 KAT2B LAG3 LCN2 LTF MKRN1 MMP8 MMP9 MRPL34 MUL1 MYL4 MYL9 NCAPD2 NIF3L1 NOD2 OLFM4 P2RY14 PCNT PCTP PGLYRP1 PRTN3 PTGIR RIGI RNF11 RPIA RSAD2 RTP4 SERPINB10 SLC20A1 SLC2A6 SNCA SNX5 SRRD TBPL1 TESC TKT TMEM158 TMOD1 TNFSF10 TRIM58 TSPAN5 TUBB2A USP12

Column: elife-70763-supp23.xlsx-Boldt_et_al_SA-UM-Gene; elife-70763-supp25.xlsx-Boldt_et_al_UM-SA-Gene
Caption: biggest effect on the comparative transcriptomic analysis between species. These values are presented in **Supplementary file 23**  PCA input standardized logFC values
Genes (51): ARFIP2 ARG1 ARL4A ASB13 BST2 C3AR1 CA2 CCNB2 CD177 CDON CERT1 COQ3 CTIF CTSG DNAJB6 EGR1 FOS FOXN2 G0S2 GADD45A GAPVD1 IDO1 IFI35 IFI44 IL1R2 IRF7 ISG15 LGMN LTF MAP3K1 METTL9 MGAM MMP9 MPHOSPH10 MST1R NDUFC1 OLFM4 P2RY14 PAQR4 PRDM1 RAPGEF6 REV3L SLC29A3 SLC4A1 TIMM22 TMCC2 TNFRSF12A TNFSF14 TRAPPC12 TUBB2A UBE2O

Column: elife-70763-supp23.xlsx-Idaghdour_et_all_UM-Healthy-Gene; elife-70763-supp25.xlsx-Idaghdour_et_All_UM-Healthy-Gene
Caption: biggest effect on the comparative transcriptomic analysis between species. These values are presented in **Supplementary file 23**  PCA input standardized logFC values
Genes (253): ABCA1 ACOT7 ACP2 ACTA2 ACTN1 ADCY3 ADIPOR1 AIM2 ALAS2 ANKRD22 ANXA3 AP1S2 APEX2 ARG1 ARID5B ARPC5L ASCC2 ASPM AURKA AURKB B4GALT5 BATF BCAT1 BCKDHA BCL11A BCL3 BCL6 BEND5 BIRC5 BLVRB BUB1 C1QA C1QB C1QC C3AR1 CARD9 CAT CCNA2 CCNB2 CCNY CCR3 CCR7 CCRL2 CD177 CD274 CD302 CD3G CD63 CDC20 CDCA5 CDKN3 CDT1 CENPA CEP55 CHEK1 CKS2 CLEC1B CLEC4D CNIH4 CRISPLD2 CST7 CTLA4 CXCR6 CYP27A1 DDIT4 DDX27 DHRS3 DHRS9 DLGAP5 DRAM1 DUSP1 DUSP5 DYRK2 EBI3 EEIG1 ELMO2 EPB42 EPSTI1 ESAM FBXO6 FBXO7 FCER1A FCER1G FCGR1A FCGRT FGR FKBP4 FKBP5 FOXO3 GALM GBP5 GCH1 GLIPR1 GMPR GNG11 GNL3L GPR55 GYG1 GZMA H1-2 H2AJ HAGH HAVCR2 HDAC4 HEMGN HJURP HK3 HMGB2 HMMR HMOX1 HP HSP90AA1 HSP90AB1 HSPB1 HVCN1 ICAM2 ID3 IDO1 IFNG IGF2BP3 IKZF1 IL13RA1 IL18R1 IL18RAP IL1R2 IRAK3 ITGAD JAK2 JUN KBTBD11 KIF20A KIF5B LAG3 LAP3 LAPTM4B LDHA LDLR LFNG LGALS3 LRRFIP1 LRRN3 LY86 MBNL3 MCM2 MCOLN2 MEF2C MELK MMP8 MMP9 MSRB2 MTF1 MTHFD2 MXD3 MYG1 MYL4 MYOF NAAA NBN NCAPG NUSAP1 OAZ2 PADI4 PARP9 PDCD1 PDZK1IP1 PFKP PGLYRP1 PGS1 PHGDH PHTF1 PID1 PLEKHA1 PLEKHG3 PNN PRC1 PRF1 PSMD1 PSTPIP2 PTPRC RETN RGL1 RGS18 RNASE6 RNF19B RPL21 RPL23 RPL26 RPS23 RTP4 S1PR5 SAMD9L SAMSN1 SBNO2 SERPING1 SESN3 SGK1 SLAMF7 SLAMF8 SLC25A37 SLC25A39 SLC39A8 SLC4A1 SLU7 SMOX SMPDL3A SNCA SNRPD3 SPATA13 SPI1 SPNS3 SPPL2A ST6GALNAC4 STAMBPL1 STAT1 STOM STRADB STX11 STXBP2 SULF2 SUSD3 TAP1 TBK1 TCN2 TESC TGFBI TIMM10 TK1 TMOD1 TNFAIP3 TNS1 TOP2A TOP3A TPX2 TREM1 TRIM58 TSPAN14 TSPAN17 TSPAN5 TUBA1B TUBB2A TXNDC12 TYMS UBE2C UBXN6 UHRF1 VAMP5 VIPR1 VNN1 VPREB3 WARS1 ZBTB32 ZC3H12A ZFP36L2

Column: elife-70763-supp23.xlsx-CHMI-Gene; elife-70763-supp25.xlsx-CHMI-Gene
Caption: biggest effect on the comparative transcriptomic analysis between species. These values are presented in **Supplementary file 23**  PCA input standardized logFC values
Genes (28): ANKRD22 ANXA3 BMX CD274 CXCL10 CXCL9 DDX60 EPSTI1 FCGR1A GBP5 GCH1 IDO1 IFI44 IFIT2 LAP3 MYOF OAS2 OAS3 P2RY14 PARP14 PSTPIP2 RSAD2 RTP4 SAMD9L SERPING1 SLAMF8 TIFA WARS1

Column: elife-70763-supp25.xlsx-Boldt_et_al_Healthy-UM-Gene
Caption: used as the input for the PCA were used as the background gene lists (**Supplementary file 25**)  GO Term Background Gene Lists
Genes (160): ABLIM1 ACP6 AKAP12 ANK1 AP1G1 ARL4A ASB13 BBX BCL2L1 BLTP2 BNIP3L BPGM BRD9 BSG C11orf68 C14orf132 C3AR1 C9orf78 CA1 CA2 CCNB1 CCNT1 CCR3 CD177 CD180 CD3G CD9 CEP72 CERT1 CKS2 CLASRP CNPPD1 COX7B CRIP1 CTNNB1 CXCL10 DDX21 DIP2A DMTN DRC4 EGR1 EMILIN2 ENO3 EPB42 EXD2 EXOC5 FANCG FCHO1 FECH FNBP4 FOS FOXN2 FOXO3 FOXO4 FRMD8 FZD4 G0S2 GCLC GGTLC2 GPX1 GYPB H1-2 HGSNAT HK1 HMBS HMGB2 HTRA1 KLF1 LGALS13 LIMD2 LTF MAP3K1 MAP3K14 MAPK3 MAPK6 MARCHF3 MFSD11 MINPP1 MMD MMP9 MON1B MPHOSPH10 MPP1 MRPL42 MRPL48 MS4A1 MST1R MZB1 NAGK NCF2 NDUFC1 NR1D2 NUCB1 OAT OPTN PBX3 PDP1 PID1 PIK3C2B PIM2 PINK1 PIP4K2A PKMYT1 PPP1R15A PPP2R5E PPP4C PRTN3 PTPN4 PTTG1 QSOX1 RAB11FIP1 RAD54B RAPGEF6 RBBP5 RBL2 RBM41 REXO2 RHD RIGI RIOK3 RNASE6 RNF10 RNF13 S100A11 S1PR1 SEC62 SF3B1 SLC1A5 SLC25A37 SLC29A3 SLC7A5 SNCA SPIN1 STAT3 TERF2IP TIMP2 TK1 TLR2 TMCC2 TMEM168 TMEM230 TNFRSF12A TNFRSF1A TNS1 TSPAN14 TSPO2 TUBB2A TXNIP UBE2H UBTD1 UNC119 USF2 VAT1 VNN1 WBP2 WDR45 ZBTB38 ZC3HAV1 ZFP36 ZWINT

Column: elife-70763-supp15.xlsx-HL-UM-Gene
Caption: Lee et al., 2018b Differential Expression Analysis without adjustment
Genes (12): ART4 CA12 CA2 FAM47E-STBD1 LCN2 LTF MMP8 OLFM4 PGM2L1 SAR1B SPP1 TFDP1

Column: elife-70763-supp15.xlsx-CM-UM-Gene
Caption: Lee et al., 2018b Differential Expression Analysis without adjustment
Genes (8): CEACAM6 CTSG DEFA3 DEFA4 ELANE MS4A3 SLC44A1 ZNF443

Column: elife-70763-supp15.xlsx-CH-UM-Gene
Caption: Lee et al., 2018b Differential Expression Analysis without adjustment
Genes (614): ABAT ABCA13 ABCA7 ABCG1 ABRAXAS2 ACAD10 ACTRT3 ACYP1 ADA2 ADAMTS3 ADGRE3 ADIPOR2 AHI1 AK4 AK5 AKAP5 ALDH1A1 ALDH1L2 ALDH8A1 AMOTL1 AMPD2 AMY2B ANKRD28 ANKRD37 ANKRD44 ANLN ARFGAP2 ARFIP1 ARG1 ARG2 ARHGAP11A ARHGAP25 ARHGAP4 ARHGAP42 ARHGAP45 ARHGEF1 ARHGEF3 ARHGEF6 ARID5B ARL8B ARMCX3 ARRDC4 ARRDC5 ARSD ARSG ASPH ATP13A3 ATP2C1 ATP5MK ATP8B4 AZI2 B3GALT4 BAG3 BCL2L15 BEND2 BEND4 BHLHE41 BMAL1 BMP8B BNIP3 BPI BTN3A1 BTN3A3 C17orf67 C1orf52 C2orf69 C3orf52 C4BPA CA12 CA2 CA8 CACYBP CADM1 CAMK2G CARD9 CARS2 CASS4 CBX7 CCDC146 CCDC149 CCDC170 CCDC6 CCDC7 CCDC88B CCL2 CCL3 CCM2 CCNA1 CCNYL1 CCRL2 CCT4 CD101 CD163 CD177 CD1D CD24 CD300LD CD302 CD46 CD80 CD83 CDK1 CDK5RAP3 CDK6 CDKL1 CDKN3 CEACAM6 CEACAM8 CEBPE CENPA CENPW CEP112 CEP19 CEP55 CETN3 CFAP54 CFAP92 CHN2 CHORDC1 CIAO2B CKAP2L CKS2 CLCN4 CLDN12 CLEC1B CLEC4A CLEC7A CNPY3 COL17A1 COL18A1 CORO1B COTL1 COX6A1 COX7A2 COX7B CPA3 CPQ CPVL CRISPLD2 CRLF3 CROCC CRY1 CRYL1 CRYZ CSPP1 CTBP1 CTSL CTSS CXCL5 DAAM1 DAPK2 DCUN1D4 DDAH2 DEF8 DEFA3 DEFA4 DENND2C DEPDC1 DGKE DGLUCY DHCR7 DNAH1 DNAJA4 DNAJB1 DNAJB4 DNAJB6 DNAJB9 DOCK2 DPEP2 DUSP16 DUSP4 EAF2 EEPD1 EFCAB13 EFCAB7 EID3 EIF5 ELANE ELAPOR1 ELL2 EME1 EMP1 ENKUR EPHA4 EPHB1 ERAP2 ERFE F2RL1 FABP5 FAM47E-STBD1 FANCL FBP1 FBXL14 FBXO30 FCER1A FCGRT FGL2 FKBP4 FLT1 FMO5 FOXK2 FRY FSD1L GAA GABBR1 GAS6 GFM2 GFPT1 GGH GIMAP4 GINS1 GKAP1 GLIPR1 GLS GPR155 GRAMD1B GYS1 H2BC13 H3C12 H3C2 H4C13 HAL HAVCR2 HBS1L HCLS1 HDC HDGFL3 HDIP1 HEXD HFE HIBCH HINT1 HIRA HLA-B HLA-C HLA-DMB HLA-DPA1 HLA-DRB1 HLA-E HLA-F HMGB3 HMGCS1 HOMER1 HPCAL4 HPRT1 HS3ST3B1 HSBP1L1 HSD11B1 HSD17B11 HSD17B12 HSP90AA1 HSP90B1 HSPA1B HSPA4L HSPD1 HSPE1 HSPH1 ICAM3 IL10 IL10RA IL1B IL1R2 IL21 ILKAP INHBA INSIG2 IPO11 IRAG2 IRF4 ITGA7 ITGA9 ITGB3BP ITM2B JAML JOSD1 JUN KAT8 KBTBD6 KCNN3 KCNQ1 KCTD9 KDELR2 KIF13A KIF18A KIR3DL2 KIZ KLF10 KMT5A KPNA2 KRAS KRT23 LAMTOR4 LAPTM4B LARP1B LARP4 LCN2 LDB1 LDHA LDLR LGALS1 LGALS2 LIMD2 LIMS1 LIN52 LMNA LNPK LPL LRRC4 LRRC42 LRRN1 LRRN3 LTB LTF LY75 LY86 MAFG MAN1C1 MAN2B2 MAN2C1 MANBA MAP3K7CL MAPK6 MASTL MBNL2 MBOAT1 MCM10 MDM2 MEGF6 MET METTL5 MFF MGLL MIEF1 MINDY3 MLEC MMACHC MME MMP8 MMRN1 MND1 MOCS2 MORF4L2 MPEG1 MPO MPPE1 MPZL2 MRC2 MRPL1 MRPL22 MRPS6 MS4A2 MS4A3 MSMO1 MT-CYB MT1F MT2A MTDH MTFR1 MTHFD1L MX2 MYCL MYH3 MYOM2 NBR1 NDFIP2 NDUFAF2 NECAB1 NEDD4 NHS NHSL2 NKG7 NKRF NLRP1 NSMCE2 NT5DC2 NUDC NUF2 NUSAP1 OGFRL1 OLAH OLFM4 OLR1 ORC6 OTUD1 P4HA1 P4HA2 PAK1 PANK3 PARPBP PARVG PAWR PCBD1 PCOLCE2 PCSK5 PDCD5 PDE4D PDGFC PDLIM2 PDZK1IP1 PEG10 PFDN4 PFKM PHACTR1 PHF6 PHGDH PHKG2 PHLDA1 PID1 PKP2 PLCB1 PLCB2 PLEKHG3 PLEKHO1 PLIN2 PLPP3 PNLDC1 POLM POLQ POLR2K POLR3G PPA2 PPARG PPT1 PRC1 PRLR PSMB10 PSMB5 PSMC3IP PSME1 PTGES3 PTPN22 PYCARD PYCR1 RAB11FIP1 RAB11FIP4 RAB13 RAB23 RAB30 RALA RALGDS RASGEF1A RASGEF1B RBL2 RBM23 RBM43 RBP7 RCBTB2 RCC1 RCSD1 RDX RETN RGS1 RGS2 RHEB RHOB RNF144A RPGRIP1 RPL39 RPL39L RPS27L RPS6KA5 RRM2B RSRP1 RUMY1 RUMY2 RWDD1 S100B SAPCD2 SAR1B SCD SCN8A SDC2 SDC4 SEC11C SEC24A SEL1L3 SEPTIN9 SERPINH1 SFXN1 SGCB SGO1 SH3RF1 SHARPIN SHCBP1 SKA1 SLAMF7 SLC1A4 SLC2A5 SLC2A9 SLC39A14 SLC3A2 SLC41A2 SLC44A1 SLC5A3 SLC7A1 SLC7A11 SMAD5 SMC4 SNRK SNRNP27 SNRPG SNX14 SNX9 SOAT1 SOD1 SPATS2 SPC25 SPINT1 SPP1 SPRY2 SQLE SRBD1 ST8SIA4 STAC3 STAT1 STAT5A STAT6 STOM STRAP STX10 SUB1 SUGT1 SULF2 SUN2 SURF4 SUV39H2 SUZ12 SYTL1 TAF7 TAGLN TAP2 TBCA TBCC TCTN3 TDRD9 TEC TECPR1 TGFBI TGIF1 THAP2 TIMD4 TIPE2 TKTL1 TLE1 TLK1 TMC6 TMED5 TMEM38B TMEM39A TMEM68 TMT1B TMX4 TNFRSF10C TNFSF10 TNFSF8 TOMM40L TPI1 TPST2 TRAM2 TRANK1 TRAPPC9 TRIM39 TRMO TRMT112 TSPAN13 TSPYL2 TSPYL4 TTC12 TTK TTLL1 TUBB6 TWSG1 TXNL1 TYK2 TYMP UBA7 UBE2A UBE2C UBE2D2 UBE2G1 UBFD1 UGDH UNC13B UQCRH UQCRHL USP14 USP19 USP45 UTRN VEGFA VGLL4 VPS41 VPS54 VWA5A WEE1 XPC XRCC2 YWHAE YWHAH ZBTB1 ZBTB21 ZC3H12C ZCWPW1 ZFAND2A ZKSCAN4 ZNF136 ZNF18 ZNF217 ZNF260 ZNF33A ZNF641 ZNF706 ZNF710 ZSCAN16
